Source: Rummagene, which extracts columns of genes from supplementary tables. Genes are given as human symbols even where the study used another organism, and not in the table's order.

Genes (2493): TCAF1, ELOVL1, SEC24A, FIBIN, CD81, P3H2, HSD11B1, ACTL6A, MAP2K2, CREB3L2, NQO2, MUL1, PGAP4, COPS7A, ZDHHC9, PHLDB2, SLFN5, PSMA4, RRM1, RPP21, ADAMTS1, ORC3, HAX1, LOXL2, NMD3, TRAM1, INTS6, IL11, DNAAF9, PSMC2, PXK, RSU1, TGFBRAP1, PXDN, HK2, ANKRD52, UGCG, GSTT2, PSMD8, MTR, LRRC47, DCPH1, EP400, NT5C2, FAM120A, SREBF2, GLUL, TMEM70, GRAMD2B, SAR1A, FXR1, POLR3D, FBN1, OSBPL10, C6orf89, IGF2BP2, MPDU1, GEMIN4, MMP2, GLIPR1, RPN2, GSS, HERC2, DPYSL4, TAX1BP3, ANKHD1, FTH1, KIF5B, XRN1, ATP1B3, SLC5A3, B4GALT1, THADA, PPP2R1A, PPP6C, DHX40, CAPN2, RPS4Y1, SNX17, MAN2C1, NLRP1, PPP3CA, PDGFRA, FN1, FBXL8, FNIP1, ZNF891, NOC2L, ARHGEF10, PEG10, ITPR3, WDR35, PLEKHM1, TUBB6, SNX30, RIC1, CENPB, ANKRD27, EGLN1, TRIM65, SQOR, MAU2, ZFP36L2, TEAD1, NUP188, DMAC2, WFS1, RHOT2, KIAA0753, HECTD1, LAMC1, SLC6A6, FBXL12, HEBP1, TBC1D8B, RAE1, PTOV1, OLFM2, RABGGTB, MLST8, RND3, ANXA5, ALDH7A1, HAUS6, DAB2, TECR, MYLK, TRNAU1AP, NFE2L1, PANK2, WRAP73, ABHD17C, TNS3, OTUB1, ID1, PSMC4, CASP4, ULK1, TPM1, TBX3, ELOB, TRAPPC9, CGAS, DENND1A, SMU1, AQR, BIRC2, OSMR, SLC25A6, SEC63, SMG8, MAP3K20, PSMB6, IER3, FHIP1A, ALDH3B1, MR1, PPP2CA, APPBP2, TRIB3, IER5, SNX6, PSMA6, NBAS, GJA1, SPIDR, CCN2, AHCY, XRN2, BNIP3, SERPINE2, PPID, PTBP3, RPN1, RBM43, CTSD, UFL1, TTI1, USP9Y, NDRG1, EIF2S1, DIP2B, RPS11, TP53BP2, CRBN, TALDO1, COL6A2, RPL28, GPR176, LATS1, HPS1, PPP2R5D, HERC4, SMARCA1, NAA10, GOT1, AZIN1, TSPYL1, DHX15, MGMT, SPOCK1, KLHL22, VGLL3, BTBD1, MAGED1, MYO1B, TGS1, TTC27, PEX6, UBE2Z, COPS6, ADAM33, SBF1, ANKRA2, GLS, TMEM109, PSMA2, KCTD3, GNB1L, DCAF6, COG2, COLEC12, RRP7A, GTF3C5, PAPPA, GFPT2, TBC1D2B, ALKBH5, HERC1, NHLRC2, ATP10D, EHD2, MYH9, CNOT11, PHB2, CRYZL1, OGFR, TRIM32, ZUP1, ERN1, EIF3I, KRTCAP2, PNPLA6, LANCL1, CYB5R3, FARP1, ATP1A1, IRF9, EEF2, VPS18, DERA, PPM1A, RPS6KA3, SNX33, TMEM9, NBR1, POLR2A, SMUG1, IMPA1, UFD1, CC2D2A, DHX16, WDR1, OS9, MAP3K14, FBXW2, ITGB1, PMPCA, USP24, PALLD, INTS10, VKORC1, PAM, ANGPTL2, RPL3, MTHFD2, TGFBI, LSM10, RAD21, ARPC4, SH3PXD2A, TBC1D8, DDX49, RALGAPA1, FBXL3, SEC31A, TTYH3, CEP250, CDC27, SPTLC2, PRDX6, PLRG1, NUBP2, ADCY3, BRDT, N4BP1, PDE1C, MYL6, HADHB, PEX1, UBR2, FAR1, KCTD10, GRSF1, ATP6V1F, KIAA1217, DSTN, GSPT1, PFKL, FAM43A, AP1G1, CDC42BPA, MED12, INTS11, PLBD2, STK17B, MAD2L1BP, TBC1D19, CTNND1, VCPIP1, EPRS1, GPS1, POMT1, APIP, IPO4, TBL3, POFUT4, CALM1, GNB4, RAN, FAM120B, DDX17, ARL4D, FKBP8, SHC3, CNOT1, PIGT, ALDH1A1, METTL2B, MTCL2, CCT6A, AIFM2, ACAD8, ECPAS, NUB1, EEF1G, WRNIP1, VAT1, DHX36, GFPT1, TBK1, CDK6, NOL11, ATP6V1B2, DMXL1, EPS15, CSNK1D, SLC43A1, IRAK4, DENND3, NEDD4, LRIF1, TRAPPC8, TBL2, PREPL, TRMO, CCNI, ATP6V1E1, TWSG1, CDK10, PSG5, ZFP36L1, GYS1, NUP85, SERPING1, TMLHE, FBN2, TRPV2, HSPA5, OXTR, RIPK1, CSNK2A2, MCM3AP, CNOT8, IL6ST, USP34, MAPK3, TNPO3, ATP6AP2, MRC2, RPL15, EIF3E, SELENBP1, RACK1, ZDHHC7, CDC16, TAGLN, RPS27, AKAP10, PTGS1, IFT80, TMCO1, NDUFS2, SCFD2, HIPK3, RELA, LMF2, SNRPB2, SPATA2L, POLR2L, PLEKHA1, SPG21, MTFR1L, PSMA3, DOCK5, FCHSD1, SMG9, TSG101, TIMM17A, TBC1D17, AP2M1, STT3B, GRIPAP1, CDC23, DAD1, DGKA, LRP11, DHRS7, STAT3, LTBP3, TRIB1, DCAF1, SH2B3, ATP2B1, P3H1, MEGF6, DHX9, ABR, CUL3, TOM1L2, RPL27A, FNDC3B, COL6A3, PML, RALGAPB, TEP1, DST, NUP93, IFITM1, MAEA, HERC3, HAUS4, TMED7, ABCC3, SDHC, DHPS, PIK3C2A, CDC50A, MOV10, TBKBP1, RANBP1, C2CD2, MET, QKI, TRAPPC12, CASP6, RTCB, CIB1, TUBE1, ACO1, MAGED4B, USP11, UPK3BL1, RLIG1, HSP90AB1, TAF6, KDM5A, SYNJ2, TBCK, TIMM23, RIC8A, TELO2, PFKFB3, TNRC18, ELP2, BICC1, NAT9, ATG12, ZFAND2A, SCRN1, WDR33, HELZ2, WDR19, COPZ2, TERT, ERLIN1, PIK3C3, COG1, KIAA0232, PDXDC1, DPAGT1, RNASEH2C, GSTM4, RNH1, TEX10, CCT3, SUN2, GSDMD, ACOX3, ODAD2, RIMKLB, BTN3A3, PLOD1, RTL8A, QSOX1, KSR1, KDM4B, RBBP7, HSPH1, SLC25A25, CTDP1, FERMT2, RBMS2, RGL1, MED17, AGO2, PPP2R2A, ZSWIM9, LCMT2, NPC1, BCL3, GIT2, LGALS1, SAMHD1, G3BP1, USP14, PSMB7, VPS11, BIRC6, IKBKG, PSMA7, WEE1, RPL5, ARID5B, SF3B1, FLNB, BCAS3, FN3KRP, KRABD4, LMO7, EIPR1, LRRK2, HELZ, PRPF8, IGFBP5, RPS3, ZBTB8A, MED16, CFAP36, TRIM62, KIAA1755, KDM5B, TAP2, MUS81, FEM1A, PAFAH1B1, YPEL5, CPSF1, MYOF, HUWE1, MTHFD1, IFFO1, MAP3K2, HLA-C, EXOC3, YME1L1, SEH1L, NDUFA9, AATF, PFN2, H6PD, FAT1, DOP1B, VDAC3, FAH, DYNC1H1, DDB1, NDUFA11, VPS26C, ABCA1, OTUD1, MKRN1, TUBGCP5, DDX39B, RBM12, MORC3, PKM, MADD, UNC45A, DECR1, ERBB2, HEG1, MPI, TRIM4, TWIST2, DPH5, GET3, APAF1, ECE1, NUDT19, HSPD1, GIGYF2, PYROXD1, NARF, NCAPD2, IDH3G, KTI12, DCK, SEPTIN9, ACAT1, IDH1, GUCD1, TMEM39A, ATP11A, PIM3, URGCP, INF2, OSBPL2, MAPK1, TSTD2, MAFG, PGD, PARP9, TUBGCP6, ATF6B, ELL, PSMA5, ST3GAL1, CLPTM1, WDR59, DHRS3, F2RL1, ATG7, LGALS3, EIF2D, FANCI, NCKAP1, TATDN3, ANAPC2, RHEB, TULP3, MICAL2, PCK2, ADSL, ACTR1A, MAGED2, EPG5, HEATR5B, UBXN1, SPATS2L, RBPMS, ANKIB1, GTF2I, LMNB2, INTS2, WDR43, MAP1B, KLHL11, SLC35F5, HNRNPH1, KIDINS220, SCCPDH, GBF1, SEPTIN10, CRTAP, CLCF1, C3, PSMD6, EIF2AK1, TMEM11, MYO1D, ATP8B2, OPTN, TCF25, ALAS1, DYRK1A, ENO1, NPHP3, EID1, MSN, MAP2K3, EIF3D, EXOC8, STT3A, UBE4A, SPG11, PSMB10, MEF2A, FARP2, DPH1, CNTNAP1, ANPEP, CCT5, MFN1, ATP2B4, KATNA1, YRDC, SEMA5A, FLCN, CTPS1, ARRDC4, ACAA2, PREB, WDR11, NR2F1, PRPF4, TXNIP, WDR36, SEC23IP, GNE, ESD, PPP1CC, DHX32, LCLAT1, KPNA2, PSMD1, B2M, KAT5, TRMT44, SKAP2, PFKFB4, ZNF738, RPL18, GALK1, TOR1AIP2, FAM20C, USP13, LONP2, SDHA, HMOX1, COL6A1, STK17A, ABCC9, ATP6V1G1, DLG5, TNFRSF1A, DALRD3, VASN, UBA6, SLC75A1, MED10, COMMD4, ARSA, MTOR, MXRA8, UBA1, DNAAF5, G2E3, PIGV, ATP8B1, CDK5, SLIT2, XPO6, KRT18, TMED9, TPMT, LOXL3, GART, ADIPOR2, RPL14, LTAP1, HIF1A, RALA, SPTLC1, RGPD6, ANKH, ARCN1, BTG1, POLR2G, CREB3L1, PEAK1, UBE3C, PRKAA1, NARS1, GPSM1, NANS, MFAP1, ZHX1-C8orf76, GHDC, PTEN, AARSD1, PHGDH, CUL7, DPP8, NAT10, SSH3, SMG1, ACTR2, P4HB, SURF4, TCTN1, CSDE1, OGFOD1, SUMO1, RPL13A, TRABD, EPHX1, DCAF7, VPS45, PSMB3, IARS1, BLTP2, NDUFS7, QRICH1, DAPK3, THG1L, NDUFA6, TMEM59, CFAP410, CASP3, PNP, TSPAN5, SPSB1, GPI, TDP2, ADI1, GRIK1, AZI2, STK38, ISG15, COL15A1, SRP54, TYK2, PSMB5, ACTR3, WDFY1, KIF26B, MMP14, SLC25A24, TMBIM6, PLEKHG4B, SPRYD3, EIF3A, ELAC2, PITPNA, SEPTIN11, PDLIM7, TANC1, UTP15, MYL12B, PPP1R3G, ANKDD1A, SKIL, CEP192, SCYL1, ABCF3, EPHA2, PLCE1, CPNE1, ITGA11, DIP2C, MYO19, ECHS1, CHAC1, TRIM47, RAB1A, SIVA1, PRPS1, CLK1, RFC5, N4BP2L2, HEATR1, TIPRL, POLE, TTC8, APPL2, GDI1, FLNA, GK, ASCC3, TBC1D24, CLINT1, RGL2, CEP20, POLA2, PSMD14, ACY1, EXT2, RAPGEF6, CADPS2, SH3GLB1, TPCN1, CHD1L, NRAS, TMEM200A, ATP13A1, ERGIC3, SORD, MOAP1, PARP14, SKIC8, SIPA1, STX5, LAMB2, SMPD4, INPP1, PSMD13, NDUFS5, GGA2, TTC38, NEDD8, EIF3K, PFAS, UBXN6, VPS25, THBS2, IL1B, GTF3C3, MTMR1, TTC9C, TENT5A, ST13, ERCC2, PAICS, CDK17, TCEAL9, RBM4, DPYD, XPOT, SHARPIN, SARS1, OAT, C1R, SOAT1, ABCF1, EFR3A, LIX1L, PLAA, NR1D1, PITPNB, LPAR1, CPZ, GPX8, BBS5, HSP90B1, COPS4, TMEM67, CHRAC1, PELO, WLS, NNMT, STAT5A, UHMK1, PPIB, GRHPR, TXNRD1, SRCAP, CDK4, TRADD, MYC, TBC1D15, FGD1, DCTN3, DNAJA2, DOCK10, RAB3GAP1, PCDHB11, IFI16, PDZRN3, POLH, CPT1A, GBA1, ACTG1, CDK9, SELENOO, ARPC5L, DCP1B, ATXN7L3B, PATL1, MMP1, DEGS1, TBCD, ABTB1, ANXA4, PDHB, AP2A1, CARS1, ATP6V1A, CYC1, KANK2, ARHGEF1, FBLN1, FBXL5, GPN1, EML1, SYDE2, PLOD2, BSG, DYNLL1, UBR1, TPI1, MTX1, LAMB3, ANO10, FDPS, VEPH1, TAPBP, PARP4, PANK3, TUBGCP2, MRPS9, GNB1, UGP2, OPA1, BAG2, ATP5F1A, SOD2, HSPA4, HDAC1, ACOT2, NFATC4, PYCR2, C1orf198, RRAGB, UGDH, RABL2A, HADHA, RPS19, DCAF11, RANGAP1, THBS1, ECHDC1, TAF2, NUDT21, LYPLA2, POMP, USP40, KPNA6, NYNRIN, TENT4A, RICTOR, FBXO32, AS3MT, ACSL3, CLK3, HPS5, LXN, DNPEP, RPL10, NISCH, RUSF1, RCBTB2, FGF2, MED27, AHNAK, SPART, GMPS, N4BP2, NDUFV1, AP5B1, TCAF2, FLOT1, GORASP1, CLPTM1L, HMGCR, YIPF3, PARVA, CPNE3, PRDX1, ARAP1, AFF4, YIPF4, GSDME, PTBP1, DCTN1, ADD1, TBC1D9B, KBTBD2, VPS52, SUMO3, TRIM5, TIMM50, GADD45A, CPXM2, UPF1, IPO7, SRGAP1, TRPC4AP, PCOLCE, RIOK2, RNF103, PCBP1, MED6, TUBB2A, VPS35L, PEA15, EXOC4, MRPS24, ASNS, AP1G2, GSTK1, IBTK, CPNE2, WDR6, MCM6, ELL2, KLF10, P4HA2, MTHFD1L, NDUFC2, RPS27A, MBNL1, ADRM1, NUMA1, NUP160, CRYBG3, GPNMB, MARF1, SIPA1L2, ELP1, TOP2B, LRCH1, PCDHB16, DDB2, TARDBP, HSD3B7, MTCL1, IP6K2, HEXA, XRCC6, RNPEP, OGA, UBXN4, ATP5F1B, CAPZB, GPAA1, CRY2, DCAKD, TTC17, RHBDD2, CTSB, TMEM65, MPDZ, EIF3F, KLHL7, ANO6, IER2, UBLCP1, ITPA, UBE4B, ANAPC1, AUP1, MROH1, TMEM259, ZFYVE16, BBS4, DYNC2H1, ELK3, ALDH9A1, PNPLA2, CHPF, DDX60, PSAT1, SLC25A46, ALDH2, SNX14, TRMT2A, CRYAB, SOCS3, ARHGAP17, MRPL22, GEMIN8, ARF3, HPRT1, RBFOX2, DNAJA1, FANCL, GNPDA1, CBR1, DHDDS, TM2D1, PDGFRB, SQSTM1, SMG7, IL32, RTKN, EIF2B3, TCP1, PCNX3, H2AX, TUBA1C, PRMT2, ELP3, HSPA9, PSMC1, NSUN6, GALNT5, YARS1, PSMB8, COL5A1, RCC2, NUTF2, CTDSP2, AAR2, VRK2, MYCBP2, PMVK, GNG11, SLC20A1, FASN, UBE2L6, RBM14, CFAP300, ZNF268, MTHFS, HYCC1, FDFT1, PRMT1, SELENOF, CAPN7, PHB1, PLOD3, B4GAT1, HARS1, GDF15, PLXNA3, ACTR10, SMC1A, PHLDA3, DSTYK, MGA, NAV1, PTK7, DPY19L4, MON2, TUBB4A, CEP350, PTGR1, SEL1L, PNMA1, EMC10, L3HYPDH, PFKM, COMT, TM9SF1, AXL, COG7, EMC1, BBS9, WTAP, FADS3, IKBKE, TSR3, ISYNA1, POLR2J, ARHGAP23, SMCHD1, PKD2, PPP4R1, FBXO3, CNN2, NFKB1, NUP133, RWDD2A, SLC27A1, UBASH3B, AP3M1, TRAPPC5, MFN2, GRAMD1A, KBTBD6, PDIA3, UTP4, TFAP2A, ST7, KRT34, HNRNPA0, PSMC3, HPS3, IKBIP, KCNE4, TRAPPC1, CYB5R1, PFDN5, GHITM, AGPAT2, TMX2, PHYHD1, LRRC41, GADD45B, URB1, GSR, NEK9, SKIC3, MAP3K6, ANXA11, MVP, RNASEL, CASK, ZCCHC24, ERGIC2, POLR2B, TMEM41B, SERINC3, FZD2, PTGS2, WIPI2, ASXL1, HSPA6, DYNC2I1, MAPK14, RAB3GAP2, TBC1D2, TMEM43, RRP12, HACL2, DNM2, GUK1, BGN, TRPM7, PLEKHH3, DDX6, ALDH16A1, HAT1, QPRT, ETS1, PGM3, DOCK1, ARPC3, AKT1, PDE5A, KCTD5, EIF1, PSMD3, ASS1, FZD7, HBP1, IPO9, POLR1A, WDR26, BDKRB2, SPCS3, TMEM263, CORO7, DCAF13, BZW1, MED29, STC2, RAF1, POLR1C, CEMIP, ACTN4, PPP2R2D, IPO11, MAP2K1, CCNT2, RIN2, COMMD3, TUFM, ORMDL2, MED23, NQO1, COX7A2L, HTT, IRAK2, OBSL1, LDHA, KDSR, PHLDA1, AP1S1, KEAP1, GANAB, GARS1, SLC1A5, VIRMA, TTC7A, ABHD2, SRM, SPRY2, AFG2B, ADH5, MRPS22, SERPINB8, GNA12, UBB, SLC25A1, DUSP4, HNRNPH3, MDH1, LMCD1, SNX9, TP53RK, STAT2, DHX38, MYO9B, CLEC11A, PGK1, CLTC, ADSS2, TIMP3, ATP13A3, TRIM38, TRIM21, SESN2, NPEPPS, SNAP47, BUB3, UBE3A, NAMPT, PDIA4, RNF135, EIF3H, PPP6R1, SEC22B, PTPN9, CYFIP1, AP2S1, DCLK2, GTF2F2, EIF2S3, RUFY2, WASHC4, PPP4C, CTSK, ZNFX1, HCFC1, DDR2, FADS1, TPP1, CHUK, KLHL28, PRCP, LDB2, EIF4G1, SLC12A6, ANAPC5, IFFO2, GNAI2, WDR13, SYS1, CTDSP1, UXT, SERPINH1, PFN1, CYCS, ABCC1, MAPKAPK2, PSMB4, GOLGA2, ACO2, RAD50, ZFYVE26, LRWD1, MAPRE2, HECTD4, ILK, PLK2, COX4I1, TIMP1, CELF1, TRAF3, AHCYL1, ACTB, AIRIM, CDC73, NDUFB10, ALG1, MTA1, DCXR, GALK2, USP5, ATIC, ATP2A2, DDX3Y, IVD, TNFAIP6, AASDHPPT, SETX, EPAS1, NEMF, SCRN2, APOL2, INPP5K, STAT1, CCZ1B, TMEM214, BHLHE40, EIF4G2, NUP214, LARP4B, TRIM23, PLTP, NUDT16L1, CAPN5, CDC42BPB, CCNG2, VCP, KRT4, EIF5A, AMD1, BIN3, BBS2, MPST, DAP3, EIF4A3, MSH6, SLC67A1, FZD1, ANKRD29, SSX2IP, FAF1, RPL35A, MTCH2, NCOA4, SDF4, SNX3, HDAC6, ANTXR1, DPP9, DRG2, EML4, STXBP3, EXOSC7, PNPLA8, PPIA, DAXX, HPF1, GCN1, LZTR1, TSNAX, MGAT4B, MYO1E, TGFB1, ERCC6L, GRPEL2, GIGYF1, PDCD6IP, TOLLIP, ABCE1, DPP3, DNAJC13, WDR7, ID3, ITCH, SUMF2, MYO1C, GMPR, RPSA, LATS2, MTREX, EML2, WNT5A, PPP1R35, SKA2, QNG1, COX14, CCT2, NET1, DENND5A, RBBP4, TRMT112, TCIRG1, IGFBP7, ACTN1, RASL11A, USP33, EMC7, MSMO1, PPP3CB, METAP2, SC5D, ATRX, PAMR1, NONO, RETSAT, UBL5, AP3S1, VPS37A, HECTD3, SGPL1, PABPC4, AP1M1, STXBP1, NTMT1, MYD88, TBX4, COX6B1, HEATR5A, UBAP2L, MICAL1, NR3C1, QTRT1, MTX2, CERS2, BABAM1, MRPL3, SERPINE1, FAM193A, TMED5, UMPS, AMBRA1, KCTD2, DGKE, PI4KA, MSRA, RNF213, PCED1A, DDAH2, HK1, AIP, INTS7, LUM, PINK1, GSK3A, SNUPN, TMEM39B, GATD1, FPGS, TPR, ANKFY1, SNTB2, SGTA, AEBP1, LAMB1, IFIT1, IFIT3, REXO2, PELP1, MASP1, EIF4A1, FKBP9, TRIM35, CIBAR1, COG5, FHIP2A, WSB1, RNF216, AMPD2, HSDL1, OTUD5, HDAC5, SMOX, CAD, ANXA6, SNX4, ARAF, MDH2, ATP9A, IREB2, MGAT1, KLHDC8B, METTL13, MXD4, FAXDC2, COPB2, GTPBP4, URB2, PRKRA, PPP2R1B, MAPKBP1, ARHGEF40, VPS13C, UBA2, RPS14, RUNX1, DIS3, GMPPA, ERLIN2, VPS29, HYI, HNRNPM, QARS1, GNL3L, PAQR7, MYL9, TSEN34, ETNK1, NFKB2, RPL7A, HSP90AA1, POLI, SNX2, UAP1, EMILIN1, PDIA6, SECISBP2L, PLSCR1, DDIT4, GNPTG, RPL11, GNAS, SUMO2, FAM91A1, DCTN5, KDM5C, EHD1, COPA, EEFSEC, ESYT1, IGF2, KDM1A, HDAC7, PRKAG1, CDK1, PLAT, EEF1A1, FLII, CLIC4, SLC38A12, JOSD2, GNB2, LMAN2, WDR45B, ANKLE2, SLC39A6, HIPK1, RAB13, SZT2, DCN, CD151, NAGLU, TTC33, CTNNB1, SEC24D, NF2, CERCAM, TOMM5, EML5, MEX3D, POLE4, RUVBL2, ENC1, METTL9, EIF2S2, TSPEAR, COL1A2, NEK7, ELP6, COPS5, FAHD2B, C1GALT1C1, XAB2, SLC4A2, NAB2, MAT2A, SCAF11, AK5, ASPH, PRKACB, DAAM2, ABTB2, SEC24C, SNRPB, PTPN11, PHF11, YIF1A, EZR, ALG11, U2AF1, PSME4, GDI2, YBX1, DVL2, METTL15, EXOC6B, TBC1D5, APEH, NEGR1, IFT122, WDR18, RNPEPL1, TTC3, GSTM2, RWDD4, UAP1L1, ATAD1, RCAN1, PRRX1, CD9, RDH11, CEP68, IGF2R, G0S2, RASA4B, DDX5, DCTN6, COPS8, TTF2, AMPD3, BECN1, ALG5, DOCK7, LARS1, DCAF10, JCAD, CDH11, PYGL, UQCRC2, GBE1, TOPORS, MMS19, SDHB, SLC3A2, PSG4, NIT2, LRRC49, SSR3, DDX3X, KLHL21, VPS13B, DCTN4, PTK2, XRCC5, STAU2, APRT, ACLY, PLXND1, CBS, FMOD, FLT1, NID2, HSPA8, DTWD1, SLC9D1, EHD4, EIF2AK2, GAA, MAP4K4, NEK6, BCKDK, SFXN3, TOMM40, RGP1, PTPN12, KDM3A, PICALM, RTL8B, TOM1, LMBRD1, AHR, SGSM3, NUDT4B, HDHD2, P3H4, ATG5, MCM7, BDNF, DSEL, EIF2AK4, KIFBP, ATG101, HMCES, SACS, NLRP10, ANK1, GSN, CDC42, AMOTL2, ITPR2, GRK2, FRY, PAPSS2, HM13, CMIP, COPB1, NOMO3, NCSTN, HMGCS1, YTHDC1, BTBD19, HSD17B12, B9D1, TPBG, KCTD9, NDUFA1, TIFA, AKIP1, RABGEF1, ITPRIPL2, NCKAP5L, PANK4, CCDC47, RECK, FAP, SGCE, SSR2, ARMC6, CCND1, ATP5PB, SGCB, CHIC2, TKT, KLHL26, TARS1, IDH3A, UBR4, SMC4, IKBKB, TMED4, CORO1B, TUBB, HDAC2, PI4K2B, PIM1, IPO8, MFGE8, UEVLD, ZZEF1, IMMT, DTX3, MGST1, RPL10A, DSE, BTBD3, ADGRA2, ARAP3, SERPINB7, NUP37, JAK1, LTN1, PAPSS1, ARPC2, CARS2, PGAM5, IDE, ATM, KRT19, HDLBP, EMC6, NIP7, FRMD8, TUBB4B, TRUB2, AARS1, EIF3L, CTSA, CSPG4, KBTBD4, GTF2IRD2B, SNAPC3, EIF4A2, UBE3B, SETDB1, AP3S2, OCRL, USP22, RPS6KA2, CAT, TLE5, AHRR, PPP1CA, OFD1, ANXA2, THTPA, IFI35, PCNX4, IFT140, PIP5K1A, CYP51A1, DHCR24, PIEZO1, CDKN1A, TMEM45A, UBA7, PTDSS1, KLHL5, DRG1, CSNK2A1, PLEC, UBE2D3, CALCOCO2, NT5E, PLS3, PELI3, AP4M1, RPTOR, PPM1F, YTHDF3, ERO1A, PARP3, STAT6, CREB3, DUSP1, PSMD2, CCDC14, ERGIC1, PLD2, WDR3, RTN4, ASMTL, TPT1, NRBP2, PRPF19, SLC1A4, GMPPB, ARMH3, PLXNB2, NOL6, AK2, GLT8D2, MRFAP1L1, UBR3, XPO1, VDAC2, SARAF, TUBG1, IL7R, RXFP1, IFITM10, NOP9, WDR82, MGST3, KCTD20, MARS1, FBXW5, THOP1, GAK, CFLAR, PPP1R3C, PSMB1, NPRL3, SLC7A11, RARS1, POLR1B, VARS1, MRPL37, MCL1, ADK, PIAS3, HAUS5, NSUN5, PUSL1, P3H3, EIF2B4, PDXK, RIOK3, AAAS, CDKAL1, GNA11, POLG, TRAF5, STRAP, SBNO2, TMX4, SAMD4A, AP5Z1, SLC15A4, GTF3C2, TUBB3, SH3GLB2, SLC25A3, NUP205, CACNA1C, ETFA, OPLAH, TNKS2, BABAM2, GRWD1, DZIP3, TRAF3IP2, ZER1, NUP62, GGCX, ANTKMT, UCKL1, TMEM50A, HPS6, IFT56, TNFAIP2, MARCHF7, CLIP3, ANGPTL4, ABCC4, VPS51, CASP1, DHX29, MARCHF6, COMMD1, FBXL15, CLP1, BLZF1, AFP, FNDC3A, PFKP, MED21, SMC2, AKR7A2, ATG9A, TRIP12, MAP2K7, KPNB1, FRMD6, VDR, AHCTF1, SPCS2, TIMP2, PSMA1, SLC38A2, VPS13D, LPCAT4, ZBTB1, HLA-B, NCBP2, MAP4K3, NF1, RHOA, KIFC3, SHMT2, WRAP53, TRIM25, IST1, SRGAP2, WDR74, PSMB2, EPHB4, RO60, ADD3, REV3L, SNX18, CIAO3, RRM2, BBS7, TRAPPC11, KHNYN, KLHL12, SNX29, SELENON, WARS1, ERBIN, TUBA1A, PTPN14, AFG2A, DNAJB1, PWP2, SERPINB2, ERCC1, LPCAT2, STOM, ASL, ZNG1F, MIB2, BCAR1, NRP1, POGLUT3, HSD17B10, SYDE1, ADAR, TTC21B, SF3B6, WDR75, PRC1, HSD17B14, UBR5, APLP2, EMC3, MTX3, CAPZA1, FN3K, PLEKHA2, NOP58, NAA25, ARPC1B, ERLEC1, MAP1A, NEK4, PDE4B, PEF1, FARSA, KLHL9, LAS1L, HLA-E, ROCK2, TOR4A, GTF3C1, PPP5C, PTPN13, PGAM1, NELFB, EMC8, CAPNS1, ABCF2, LLGL1, LSS, TYW3, FSCN1, NDUFA10, COPG1, MTMR4, NUP107, LTA4H, SEC24B, EIF3B, CARM1, PSMD12, ACSL4, ID2, IFT88, DDAH1, NUP88, SND1, TBC1D32, HEMK2, POLR3B, MBOAT7, PCBP2, BCAT1, GOLIM4, DTX3L, BRAP, MCMBP, ATP6V0D1, EIF3CL, ZSWIM8, BTN2A1, PCM1, KLHL42, PTGES3, SLC12A4, XBP1, S100A13, INHBA, LRRK1, RBMS1, COPE, CD63, ATP6AP1, CCT4, NRDC, TIPARP, PLD3, RIPOR3, SIRT2, SLC25A36, CPSF2, AKR1B1, MAP1S, SEC23A, SEPTIN7, NBPF19, PPP2R5B, FHOD1, DDX60L, SAMD11, PSD3, RNASEH2A, RNF31, GPN2, USP4, LRP1, ABCD1, RPLP0, NSMAF, PSMC5, VIM, IRS2, SF3B3, DLST, ARPC5, SKIC2, GRIA3, RAB14, MAN2B2, FBH1, DPCD, ALDH1A3, GEMIN5, THOC6, PIGG, TRHDE, MYG1, PDS5A, BBS1, POLR2E, POLD1, MSTO1, GPX4, WDR41, WDTC1, NDUFB8, PHYKPL, ADAM9, SLK, GSTM3, FKBP10, PIK3CD, MTMR10, ALDOA, PMPCB, GNS, ABCD3, ARHGDIA, MRE11, GALNT2, DAPK2, ATP6V1H, IGF1R, SPRTN, GTF2H2, KLHL36, C12orf57, SUN1, HDAC8, TRAPPC3, CUL9, RPS2, BDH2, ALMS1, GAPDH, MKRN2, BRAT1, ITPRIP, SNU13, PSMD4, TPGS2, GSTO1, RCCD1, DDX1, ALPK2, DMWD, ZNF451, RABGAP1, STK25, CCT8, UTP6, GSTP1, COG4, MTO1, CYP27A1, PRIM2, CCN1, PPP1CB, RANBP2, ALAD, VDAC1, NAGK, EIF4H, RANBP6, TMED10, EIF2B5, SEC61A1, LDHB, DDX20, PSMC6, CCT7, WDR81, WHR1, USP53, ZNHIT2, TSC2, AKR1C2, PRELID1, UBE2D1, PLSCR3, FTL, SIK2, SAP18, STXBP4, AK3, HSPB1, IRAK1, NDUFA13, UQCRC1, SFXN1, TRRAP, MXD1, APP, CDK7, SLC25A5, WDFY3, PSMG2, RNF10, GAPVD1, SEPTIN2, GLUD1, CCDC93, FADS2, NAE1, TBC1D20, OGFOD2, PTGIS, RAB34, PRKDC, MARK2, INPP5B, FUBP3, ANAPC7, POLD2, NMRAL1, P4HA1, DCAF8, TPP2, DPM1, DPP7, SREBF1, PYGB, ATP5F1C, PLCG1, MTRR, ATRAID, ANKRD13A, HSPA1A, NUP98, RIN1, PPP1R15B, USP10, NPLOC4, SNRNP200, OSBPL3, ECH1, MME, ECI1, CDK11B, GBP2, RASA3, HINT1, RPS9, RFXANK, UCK2, KDM3B, TSC1, G6PD, CORO1C, ATL3, HLA-A, TASOR, MATR3, CFL1, VPS16, UACA, GREM1, SCFD1, P4HTM, PGP, PLIN2, PSENEN, ARF4, DPYSL2, PCID2, SSR4, NUP54, ILF2, CAPN1, APBB1, CKAP4, AGO1, AHSG, FIBP, WASHC5, CCAR2, HOMER3, CSNK1A1, SEC11C, CHPF2, FBXO7, COG8, MMP3, FLNC, L1CAM, HLTF, SIK3, ARMC9, ATP5MG, SGK1, AKR1A1, BAMBI, PPP1R13L, ARFGEF1, MORC4, UPP1, OSBPL5, EIF2A, LACC1, PIK3CA, MTMR6, MXRA5, NIBAN2, CIP2A, PARK7, CUL4A, MBTPS2, MXI1, CAV1, RHOBTB3, ACTC1, SLFN11, PEX19, ITPRID2, CALR, MYO10, MRI1, COL12A1, NAXD, GOPC
Column: mmc3.xlsx-proteasome_targeted_peptides-Gene

Paper: PMC11260378 (part 3 of 3)
